Paper: PMC9221322
Gene lists read by software from the paper's tables and supplementary files (Rummagene). Names were converted to human gene symbols, whatever the organism studied; row order is not kept.

Column: brainsci-12-00692.nxml--Effect
Caption: from vascular dysfunction to neuronal damage in the study. Statistics data were presented in **Table 1**  ANOVA analysis of factors associated with vascular and neuronal functionCD31VEGFeNOSROSSMMHCOsteopontinRBPNeuronal pyknosisFluorescence intensity
Genes (5): MYH11, NOS3, PECAM1, ROS1, VEGFA
